Paper: PMC6291926
Source: Rummagene, which extracts columns of genes from supplementary tables. Genes are given as human symbols even where the study used another organism, and not in the table's order.

Column: 12987_2018_Article_120.nxml--Gene_symbol
Caption: Tables 3 and **4**  Unchanged genes with possible tendency of upregulation in AD CPSLC familySLC39A4Carbonic anhydrase familyCA7CA5BCA11Other genesPSEN1PSEN2AQP1
Genes (7): AQP1 CA11 CA5B CA7 PSEN1 PSEN2 SLC39A4

Column: 12987_2018_120_MOESM1_ESM.xlsx-Downregulated_Expression_Values-Sample
Caption: control and negative log2FC values signify upregulation in AD relative to control. Additional file **1**  Additional file 1. Gene expression values
Genes (20): APP ATP1A2 ATP1B1 ATP23 ATP5F1B ATP5MC3 ATP5MG ATPAF1 CA2 CA3 CA4 CLDN11 CLDN18 CLDN5 SLC12A1 SLC12A2 SLC26A2 SLC4A10 SLC4A5 SLC5A5

Column: 12987_2018_120_MOESM1_ESM.xlsx-Unchanged_Expression_Values-Sample
Caption: control and negative log2FC values signify upregulation in AD relative to control. Additional file **1**  Additional file 1. Gene expression values
Genes (20): AQP1 AQP4 ATP1A4 ATP1B2 CA11 CA14 CA5B CA7 CA8 CLDN1 CLDN19 CLDN2 CLDN3 OCLN PSEN1 PSEN2 SLC12A4 SLC38A3 SLC39A4 SLC4A2
